Source: Rummagene, which extracts columns of genes from supplementary tables. Genes are given as human symbols even where the study used another organism, and not in the table's order.

Genes (762): BTG2 AIRIM SCRN3 ACTL6A GRIN2D PLCXD1 NXN ZNF418 SNRPA1 CSPG5 SEPSECS RRAGC PARP12 ITGA7 MRPS11 MRPL13 TMEM38B HSPA2 ZBTB26 TUBA4B TPM1 PRELID3A PSMB8 ZNF184 SVEP1 ZNF141 NAGS WIPI1 MFHAS1 FZD1 MOB3C RAB28 CXCL2 MBD6 HOATZ ZNF232 POLE3 AAMDC ZSCAN16 ZMAT1 SULF2 ZNF134 KCNJ8 ESPN DCHS1 HMGB3 PSMD2 SOX9 DLC1 MMRN2 VSTM2L MUTYH PPP1R1C STRBP C7orf25 ACER3 WNT5A CYP4X1 PHF19 DSN1 DEK LINGO1 GID8 GPATCH2 NOA1 TTPAL ZIK1 GPHRA TEKT1 DNAH7 NT5E ZNF883 RNF4 BTF3L4 PARP4 MYCL TRIM14 SLC4A11 FADS1 EZR PPFIA1 POLR2B EML6 EPB41L2 DCUN1D1 RRAD BAG2 NUAK1 FKBP5 AFAP1L2 EMID1 IFFO2 BTN3A3 TMC6 LIF KDELR3 NDUFV1 HELLS UBTD1 YEATS4 SMAD7 GLT8D2 POLR2H SPINK5 MCM6 UROD SPCS2 ALDH5A1 H2BC12 TAPBP ZNF391 CTBP1 ZNF285 POFUT4 ZNF256 RIIAD1 COX20 MAPK13 CFAP107 TROAP AMIGO1 SNAPC5 NT5C3A FITM2 ARHGEF26 SCAI NID2 PPIE ZNF112 IQCJ-SCHIP1 HRH1 TGM2 TGFA TENM2 PLAG1 VSIR UBE2K UTP3 RAI14 MTG1 LOC389831 ANXA2 CDK14 PCTP E2F3 ZBED8 ZNF227 G3BP2 DCAF16 H2AC25 GPC6 TBC1D14 H2AC18 PPP2R2C ELAPOR1 KTI12 CHODL ATP5IF1 FUBP3 SIKE1 ZNF610 PGBD1 TTC13 MCM3 CNTRL FAM168A LMNB1 L1CAM ZNF736 FAM120AOS PLK2 S100A1 OSBPL10 PSMD5 FYTTD1 DGAT2 ARHGAP42 PARP6 CDCA7 CSAD MT-ND6 BRPF3 RSKR CLIP2 WASF1 ZNF578 KIAA0232 TMEM35A GUSB SLC6A12 DHRS9 CCDC71L MAP3K8 SLC5A3 CASP8 DTD2 LGR6 E2F7 MACC1 TMEM260 RHOF NSD2 TMEM59 MGAT5B ATP2B2 BOP1 TBCCD1 AMIGO2 ROBO2 PLPP3 TMED8 H2BC9 CHST15 GNG11 NGRN ELK3 CTPS1 KLF8 FBXO45 BMP2 TRIM38 FAM120C NCBP2AS2 KCNJ16 PPCDC AGT BAMBI SKP2 KIF2C H3C1 TRIT1 MICOS10-NBL1 NEMP1 CXCL10 ZNF367 FKTN RTP4 COA7 MCOLN3 ZNF532 EIF1AD KIF14 ANP32B ZHX1 SMC1A BCO2 TRIM32 USP51 FOXJ1 TMEM79 TMX1 LRPAP1 C6orf62 CAV2 IP6K3 SLC25A51 UGT2B28 BLTP3A HMG20A MAT2A LAMA1 CYBB SACK1D RASGEF1A KRR1 ZNF304 MRFAP1L1 PIK3R3 CLNS1A GBGT1 FSTL3 KRT19 ARL15 NCAPG2 H2AC6 C1orf216 RBP4 FAM171B CIMIP1 ITGA3 PRPF4 MTLN CIMAP1B IGSF10 HPDL MGMT HOXA10 RBM8A CEP192 NSUN7 RSPH1 MANEAL TAF2 RNASET2 RAVER2 POLR1B CXCL11 LSG1 VASH2 CLGN PPAT IQCE PHLDB2 CYB5R3 NUTF2 NFIA PRMT3 ACTR3C UFSP2 NDC1 CYP4Z1 HACD3 CARD9 SOCS3 PDZK1 PSAPL1 ZNF677 PRPF39 VCL C6orf136 MBOAT1 PRKCI NSG1 COL13A1 C2CD3 HCFC1R1 GNL2 SEH1L DCAF12L2 DUS4L H4C8 SLC35E3 ITGB4 NDUFB5 NME5 RNF168 NPY1R FBXO41 NCBP2 PDLIM5 SLC6A15 CYP4F11 DBNDD2 SRPK1 FAM193A HUNK C1QTNF6 DLL1 PRR3 TRIM45 FXN IPO9 SELENBP1 FCRLB WDR4 HP RFLNB ENHO CHEK1 LETM1 NAA40 ZNF229 POLE2 TMEM97 MAFF FANCE CFAP276 PARP9 TTC32 HOXB4 ZBTB7C C2orf68 SOS2 GRHL3 LRRC46 BICDL2 SYTL1 ZNF718 PCGF3 TDP2 CDC42BPA AURKA FEN1 GLB1L2 SMC2 TNFRSF10D FSTL1 PSD3 DNAAF1 TSNAX TBCC DPP4 LAP3 MOB1B PRSS21 ENTPD4 ROPN1L HAUS3 ZNF814 N4BP2 RPE MCCC1 TRIM52 DPH2 CTCFL TAF8 PDS5A MAGOH PCGF5 PIGW TMEM41A TSPAN33 SDAD1 RBM25 BACE1 MTHFD2L EXO5 LXN XPO5 UPF3B RFWD3 ITGB8 DDC CENPC ADAMTS9 HKDC1 EPHA2 ZNF8 IGF1 WBP4 TMEM92 IMP3 ZNF223 CAMK2N2 ARHGAP11B MICALL2 MED28 ESRRG MCM4 KCTD15 RMI2 C15orf40 HIC1 PPP3R1 MGME1 CYP4B1 DTYMK ZFP69B SYNGAP1 BAIAP2 PELI2 CD22 MAPK8IP3 ZMPSTE24 TMEM200C AADAC POLR2D PRIM2 CBX4 SAE1 PAICS TMEM100 PPIL6 SNAPC2 ACAP2 IREB2 ARNT2 GPR20 NKD2 KDM2A KRT5 TMEM134 AJAP1 DENND11 TCF19 SETMAR PARS2 TAPT1 BLOC1S4 CRABP1 TM2D3 PRDX1 GRPEL1 TESMIN CFAP53 BASP1 GPBP1L1 TSPAN12 STIL CMTR1 TENT5B ENTR1 POLA1 MAGEF1 UPK1B RAB23 PDE7B TMEM129 POLD3 TOMM34 USP24 ZNF587B DNAAF11 MCOLN2 DNAI1 FBXO34 MRS2 GGCT DRC10 KIFC3 DHX33 HTRA3 ANXA8 SAMD5 ACTR1A PPP6R3 LAMB3 BTN3A2 PARL CBLL1 ZC3H8 THAP12 GPATCH4 PPCS CST1 ZNF468 CDKN2C GGT6 STK38L LRP5 SORT1 LRP8 CYTH3 PRPF38A CDC7 DLX4 TEAD2 TMEM69 SAMD9 HSD11B2 KCNC3 PAXIP1 SLC16A1 CDKAL1 CCAR2 KRT10 TMEM106C CRACD FIGNL1 C8orf33 ADAMTS3 EMSY AP5M1 USP48 DLST CDCA8 RCC1 RAB29 ALG6 PPP1R3E WDR53 DTNBP1 PDLIM1 AHSA1 SERINC2 DNAJB11 CBX5 SYK SLC26A7 OSER1 FAF1 RFC1 STPG1 SORBS3 ANO2 TIGD7 H2BC5 RPS6KA1 PCOLCE2 PSRC1 ARL6IP1 FEM1B CPZ ARPIN GUF1 HOMER1 VCPKMT MIS18BP1 AREL1 ATPAF1 SRD5A1 HNF1B NUP153 WDHD1 LRR1 RNF115 DAPL1 MDK KLHL24 DRC3 LY6K DHX9 PRC1 FAS EDN1 H2BC12L SSC5D PCSK5 CHD2 EPB41L4B ZSCAN31 CMTM7 MTBP OTULINL PAIP2B FCF1 SLCO4C1 CALB2 PRSS16 PIK3CB USP1 TAF11 MALT1 SH3GL3 C1QTNF1 S100A10 SMKR1 FZD4 GALE GAL THEMIS2 ZSCAN23 LOXL2 FANK1 UVRAG ZNF512B ACP1 TRERF1 GAK TYRP1 PIGT RCHY1 DIS3L2 NASP RNF212 TRIM27 ING5 DTX3L TIGD1 WDR5 ENG SPIN3 CCL21 UBA6 CIART ULK3 RASD1 SPEF1 ERFE PGAP1 SPMIP6 HSPG2 HYLS1 SF3A3 ADAMTS17 TMEM200A HDGFL3 MAP7D2 NOP14 PHOSPHO2 CRNN TRNP1 PSD4 SCARB2 LRRN4 IFI6 RAD9A CREBZF EFCAB14 DCK TMEM203 BARD1 ANP32E TRAPPC6B ZNF185 URB2 PDPN SATB1 S1PR3 RFC4 TBC1D13 PIGG H2AC15 TFPI2 PPP1R1B PPT1 MRPS10 IFI44 LIN52 ZNF765 ALDH3B2 ADAMTS5 EBF4 RNF169 RMI1 UCHL1 FBXL5 FASTKD2 SESN2 PTGR3 TRMT2B DHCR7 TTL OSR2 AVPI1 UBXN7 TAF1 SAA1 TACC3 ARSL MAP3K6 ADGRA3 TXK KCNE3 FANCI KRTAP2-3 TAP1 SLC39A8 MIS18A IRAK1 SLBP CALD1 KCNH2 RNASEH1 FAM20C KCTD14 FAM20A SKIC8 ENTPD7 FBXW2 TMEM185B AASDH LRRC10B PPP4R3B OSBPL3 TSPAN3 CAVIN3 CPPED1 BMP4 RAMAC ZNF682 GPRC5C ATP7A MYO6 NCBP1 STARD7 ACOT1 HOXA4 MMACHC RPL7L1 HOXC4 MEAF6
Column: DataSheet_1.csv--Unnamed_0
Caption: downregulated microRNAs, and 13 upregulated microRNAs were identified using the above selection criteria ( **Supplementary Tables 1–3**)  Click here for additional data file

Genes (146): KDM2A ING5 BRPF3 LOXL2 LRP8 PPT1 PPFIA1 RNF4 BTF3L4 TAPBP MAP7D2 HAUS3 CYP4F11 SCAI CLNS1A WBP4 WNT5A ZNF185 POLR2H ANP32E TMEM59 PPP2R2C IMP3 ZNF677 SERINC2 TMEM97 HOMER1 G3BP2 DHCR7 MRPS11 POLA1 HSD11B2 FEM1B STK38L TSPAN3 SPIN3 FCRLB ENTPD7 PPAT SLC6A15 NUTF2 EDN1 FCF1 RRAGC MRS2 C15orf40 MAPK8IP3 FYTTD1 FOXJ1 C8orf33 TBC1D13 STARD7 ITGB8 PPIE PRPF39 ZNF304 ZSCAN23 PPP1R1B MGAT5B ZNF587B SLC35E3 DCUN1D1 NSG1 LIN52 DLC1 DBNDD2 CARD9 NFIA HMGB3 AREL1 USP48 AVPI1 TRMT2B POLR1B MCOLN2 WDHD1 NCAPG2 PCGF5 PPP6R3 KRR1 SRD5A1 CXCL10 SMC2 CBX5 ARL15 WDR53 CTCFL TRIM45 FBXO45 S1PR3 POLD3 MAP3K8 DLST ZNF512B ACER3 GUF1 ZNF578 VCL KTI12 CALD1 CCL21 CENPC POLE3 LRPAP1 HTRA3 SAMD9 TMX1 BTN3A3 C2orf68 EMID1 PTGR3 C7orf25 PSMD5 XPO5 ATPAF1 TRIT1 MAPK13 RASGEF1A DHX33 ALDH3B2 RAB23 ZNF285 ZBTB7C SLC6A12 PHF19 TEKT1 SLC16A1 RNF115 ROBO2 NCBP2 HRH1 SEPSECS HUNK SYK AHSA1 VASH2 UVRAG NT5C3A TAF1 STIL PPP1R3E PSAPL1 TRNP1 ZNF141 KRTAP2-3 PAIP2B
Column: DataSheet_4.csv--Unnamed_0
Caption: Click here for additional data file

Paper: PMC9110861
